Paper: PMC5618255
Gene lists read by software from the paper's tables and supplementary files (Rummagene). Names were converted to human gene symbols, whatever the organism studied; row order is not kept.

Column: NIHMS858432-supplement-4.xlsx-Sheet1-bottom_250
Caption: in genes under stronger selection than those identified in controls (Supplementary Figure 5 and **Supplementary Table 3**)
Genes (249): ZBTB47, MFAP3L, ARLN, LCORL, DCUN1D3, TSLIG1, STRN4, TMEM167A, FUNDC2, LIN52, ZRANB1, PCGF3, SLC35F3, DCAF5, YTHDF1, MOSPD1, TAFA1, SAP130, RPL32, U2SURP, PCNP, FAM120AOS, OTUD5, RALGPS1, WDR7, TSPAN5, HNRNPUL2, PHYHIP, CCNJ, ZMAT2, RPL18A, WDR43, NAA35, UBE2Z, TSR2, CMTM6, CABP7, CREBRF, NAV1, GPKOW, PRR12, LRRC25, GID8, N4BP2L1, ARPC3, RABGAP1, PTCHD1, EMC7, RPS23, TUT7, SLC35G1, UBR3, LIN54, PCIF1, CACTIN, CASKIN1, YPEL4, KLHL18, CAMKV, RBM14-RBM4, PLPP7, TBCEL, ZFC3H1, TAFA4, SCAF8, RPL17-C18orf32, GIMAP1, TTC7B, FAM78B, KCNH4, PHF23, LSM12, TMEM160, RAB4B, FNBP4, TMEM164, ZNG1B, TMEM39A, NXPH3, METRNL, FHIP2A, STK40, SHISA2, PRR14L, RAB5IF, ZBTB2, SAMTOR, ARHGAP44, VPS26B, UBE2F, YPEL2, KLHL15, NUDT11, WDR20, XPO7, CCNYL1, TMEM115, TMEM108, COPRS, DTX3, TMEM51, RIBC1, PDZD11, KCTD16, AKIRIN1, CNOT11, RNF144A, NKAPD1, RIC8B, POGZ, ASB7, ARPC5L, GOLGA7, SPCS3, SGTB, LRRC41, NAPB, INO80B, TRAM2, EFHD1, INTS6L, PLCL2, PRR5, TM9SF4, RAB30, NUFIP2, AKIRIN2, ZBTB44, CELF5, CYRIB, FBXL17, EPC2, PIK3AP1, MOSPD2, SLC39A10, BZW2, BEND4, LHFPL4, C6orf62, RPL27A, RBPMS, ARHGAP36, RNF24, PHF5A, RNF38, PITPNM2, UBE2O, PPFIA3, GCNA, RABL2A, DCAF8, DLK2, YPEL1, SUGP1, ARID5A, BICRAL, APOOL, RIMS4, CASKIN2, ZGLP1, SHFL, FAM120A, DNAAF6, POMZP3, RPL9, TMEM204, MMGT1, WDR44, CXorf65, HEATR1, DDA1, CAPZA2, DENR, TMEM11, TXNDC8, FHIP1B, PFDN6, RPL17, ZDHHC5, TSSK3, ABHD17B, ZCCHC24, UTP14A, ABHD8, RBM33, KIF26B, MEX3C, PSME3IP1, PNISR, AMMECR1L, ZYG11B, STEEP1, RPRD2, TEX264, UBTD1, BEGAIN, DCUN1D5, ABHD17C, GLYR1, UBAP2L, ANKRD52, LYPLA2, BRINP2, RPL34, GAPVD1, RAD54L2, VWC2, CREBL2, THOC7, HAPSTR1, GID4, ANP32E, JPH4, MIER3, NAA30, R3HDM2, EMC4, GTPBP4, GMEB2, CDC42SE2, TMEM9B, UTP15, RSPRY1, USP47, PYGO1, INTS5, KCTD1, RFX7, RALGAPB, TM9SF2, ZC3H12C, RC3H2, ZFR, RELL1, RPL38, TEX11, METTL23, TM9SF3, LRFN3, CEP170B, THOC2, LSM6, NXPH2, RDH14, STOX2, UBE2R2, PBDC1, ZC3H13, C1orf21

Column: NIHMS858432-supplement-4.xlsx-Sheet1-top_250
Caption: in genes under stronger selection than those identified in controls (Supplementary Figure 5 and **Supplementary Table 3**)
Genes (250): EGLN1, SMARCB1, LCK, NRAS, ELAVL1, TFE3, TGFB2, CSF2, CCNA2, FGFR2, XPO1, BECN1, RUNX1T1, NR0B1, HNF1B, PMP22, EFNB2, TNFRSF1A, USP7, EDNRA, RUNX2, ARHGDIA, MEN1, PGF, TSC1, MAP2K1, NANOG, PABPC1, RBPJ, ACTN4, PARK7, RAF1, LRP1, HBEGF, RPS6KB1, YWHAE, SMAD7, IL2, SUMO1, ZEB2, BMP2, CDKN1B, ABCD1, PDGFA, FCGR1A, GLI3, KLF6, LIF, CALM1, CD40LG, PPARD, CHD7, LMNA, FOXO1, FBN1, HNRNPK, SNAP25, IGFBP5, UBE2D1, BCL2L11, SET, YBX1, STS, F9, MAP2K4, KLF4, PRKDC, MAPK14, CTBP1, CDK1, WNT5A, HPRT1, GATA2, MAPKAPK2, CADM1, PAFAH1B1, DNMT1, EPHB2, COPS5, RAN, B2M, CDC73, IGFBP3, MYH9, NOTCH1, TNFSF12, MSN, STAT3, GRIN2B, FBXW7, TNFAIP3, FGF10, BRD4, PRMT1, IRAK1, RB1, NR4A2, VDAC1, KPNB1, SPI1, PRKCE, PRKAR1A, CSNK2B, KMT2A, TRAF6, POLR2A, NKX2-5, SNAI2, E2F3, NCSTN, OGT, PTPN6, CREBBP, CLTC, BCR, IGF2BP3, SPARC, FLNA, CX3CL1, TAF1, WAS, VCP, CFLAR, MPZ, GATA1, FTH1, STAT1, IGFBP2, HDAC4, EIF2S1, SOX10, PIK3CA, POU5F1, CSK, TNFSF13B, TUBB3, PCNA, PRDM1, AHR, HMGA2, CYBB, KIT, PPP2CA, ACTB, HSPA8, FSCN1, NFKBIA, CD86, NTRK2, TAC1, BTK, RS1, RAD51, LEF1, SERPING1, IL27, SHH, IL23A, RELA, CSNK2A1, SYK, DNM2, ACHE, NF2, THRB, PAX5, HDAC2, NUCLEOLIN, ATP1A1, SNCA, PLA2G2A, AGO2, SRSF1, MDM4, MFN2, ARID1A, SP1, SRF, CCND3, PPARGC1A, MAOA, MAPK1, SCN1A, FUS, CD81, RARB, F8, GLA, BMP4, PRKCG, PTGS2, FXN, RET, CCND2, EZH2, PSEN1, L1CAM, TARDBP, BCL2L1, RACK1, PDGFB, CREB1, CXCL13, SOX9, TFAP2A, MAP3K7, IL15, FGF7, NCOA2, SMARCA4, SALL4, ARF1, UBE2D2, UBE2I, HDAC6, TRAF3, JAG1, IKZF1, YAP1, CTLA4, FGFR1, MYCN, PPIA, RAP1A, AKT2, PLK1, IL7, COL5A1, ECE1, XRCC5, UCHL1, TOP1, PRKCB, PTBP1, PHOX2B, TAL1, STAT5B, GCH1, BMP7, RPS6KA3, PHEX, OTC, GPC3, FURIN, SERPINC1, EEF1A1, HMGB1, EIF4G1, ALOX5AP, PLP1
